Paper: PMC10684862
Source: Rummagene, which extracts columns of genes from supplementary tables. Genes are given as human symbols even where the study used another organism, and not in the table's order.

Column: 41598_2023_Article_47659.nxml--Genes
Caption: 12 genes between the OX+ and IM+ subtypes in Dataset_Training and Dataset_Testing respectively (Table **4**)  The DEGs results of 12 genes from Dataset_Training and Dataset_TestingACP1AURKABIRC5CYC1GSTP1HSPD1HSPE1MDH2MRPL13NDUFS1SNRPD1SORD
Genes (12): ACP1, AURKA, BIRC5, CYC1, GSTP1, HSPD1, HSPE1, MDH2, MRPL13, NDUFS1, SNRPD1, SORD
